Paper: PMC12872087
Source: Rummagene, which extracts columns of genes from supplementary tables. Genes are given as human symbols even where the study used another organism, and not in the table's order.

Column: IRNF_48_2620218.nxml-Table_1-Molecules
Genes (7): LCLAT1, ABCA1, MFF, AKAP1, PKM, GRN, ROCK1

Column: IRNF_48_2620218.nxml-Table_2-Molecules
Genes (9): TRIM22, PACS2, ACSF2, OPTN, TST, TXNIP, MIOX, TIPE1, MAPK1
